Paper: PMC5340235
Gene lists read by software from the paper's tables and supplementary files (Rummagene). Names were converted to human gene symbols, whatever the organism studied; row order is not kept.

Column: oncotarget-07-78532.nxml--Gene
Caption: copy number of seven genes in case and control groups were shown in Table **2**  Distributions of CSAG, CTAG, CT45, FAM47, H2AFB1, NXF2 and VCX gene copy numbers in subjectsCommon level copies n (%)CSAGCT45CTAGFAM47H2AFB1NXF2VCX
Genes (5): CTAG1B, VCX, CT45A1, NXF2, H2AB1
